Gene lists read by software from the paper's tables and supplementary files (Rummagene). Names were converted to human gene symbols, whatever the organism studied; row order is not kept.

Genes (5): EDA2R HAVCR1 MMP12 NEFL RPS6KB1
Column: fcaf097_supplementary_data.docx-9-Genes

Paper: PMC11906402
